Paper: PMC11735107
Gene lists read by software from the paper's tables and supplementary files (Rummagene). Names were converted to human gene symbols, whatever the organism studied; row order is not kept.

Column: jci-135-184929-s112.xlsx-Table_SX-Unnamed_4
Genes (6): DENND1B, FER1L6, SNAP29, SOX10, SYT16, TCF3

Column: jci-135-184929-s112.xlsx-Table_SX-Unnamed_12
Genes (5): ARHGAP24, DGKZ, GPRASP2, SMIM10L1, ZNF445
